Paper: PMC9239660
Gene lists read by software from the paper's tables and supplementary files (Rummagene). Names were converted to human gene symbols, whatever the organism studied; row order is not kept.

Column: medi-101-e29762.nxml--Target_proteins
Caption: relevant target proteins using molecular docking techniques. The docking results are shown in Table **1**  The combination of the best docking model energyRELAIKBKBCHUKMMP3JUNMAPK14FOSAKT1TNFCASP3IL1BMMP9IL6CASP8CXCL8CCL2CXCL10
Genes (17): AKT1, CASP3, CASP8, CCL2, CHUK, CXCL10, CXCL8, FOS, IKBKB, IL1B, IL6, JUN, MAPK14, MMP3, MMP9, RELA, TNF
